Source: Rummagene, which extracts columns of genes from supplementary tables. Genes are given as human symbols even where the study used another organism, and not in the table's order.

Genes (18): RAB37, CSF2, OR9A2, LIF, SLC2A12, TRIL, IL1B, IL23A, TNF, TACC3, CXCL2, CSF3, BRD3, TBX1, CXCL3, F3, NRDE2, C2CD4A
Column: main.nxml-Table_1-VEGF_vs_untreated

Genes (19): DDIT4L, PDK4, CSF2, LIF, SELE, TNF, CH25H, CXCL3, BRD3, F3, TRIL, CSF3, TBX1, CXCL2, RAB37, IL23A, CUL4A, C2CD4A, OR9A2
Column: main.nxml-Table_1-VEGF_anti-VEGF_vs_untreated

Genes (14): NOD2, BIRC3, IL6, SMAD3, NFKBIA, PTGS2, CXCL1, CXCL2, TNFAIP3, IL1B, CCL2, SOD2, TNF, ICAM1
Column: main.nxml-Table_2-Regulation_of_endothelial_barrier_Fold_enrichment_51_6_p_0_038

Genes (10): ICAM1, CXCL1, TLR2, CSF2, IL1B, CXCL2, CCL2, PTGS2, IL6, TNF
Column: main.nxml-Table_3-Gene

Paper: PMC11387214
